Paper: PMC7930495
Gene lists read by software from the paper's tables and supplementary files (Rummagene). Names were converted to human gene symbols, whatever the organism studied; row order is not kept.

Column: DataSheet_1.xlsx-S1-Supplemental_TABLE_1_Primers_for_potential_target_genes_of_miR-1539
Caption: as follows: △Ct = Ct (mRNA candidate)–Ct (β-actin). The primer sequences were tabulated ( **Supplemental Table 1**)  Click here for additional data file
Genes (7): ZHX3, ARFGAP1, FLT1, GPIHBP1, IGF1, TNFRSF14, MMP19

Column: DataSheet_1.xlsx-S2-Supplemental_TABLE_2_Expression_of_9_mRNAs_in_CRC_Tissue_versus_matched_NAT
Caption: as follows: △Ct = Ct (mRNA candidate)–Ct (β-actin). The primer sequences were tabulated ( **Supplemental Table 1**)  Click here for additional data file
Genes (9): GPIHBP1, FLT1, NFIA, IGF1, ARFGAP1, GJA4, ZHX3, MMP19, TNFRSF14
